Paper: PMC12732826
Gene lists read by software from the paper's tables and supplementary files (Rummagene). Names were converted to human gene symbols, whatever the organism studied; row order is not kept.

Column: hematolrep-17-00067.nxml-Table_1-Gene
Genes (8): CDC25C, CSNK1A1, CTNNA1, DIAPH1, EGR1, HSPA9, RPS14, TIFAB
